Paper: PMC2194004
Gene lists read by software from the paper's tables and supplementary files (Rummagene). Names were converted to human gene symbols, whatever the organism studied; row order is not kept.

Column: 20020062.nxml--Gene
Caption: a complex network of genes, which are overexpressed in primary and cultured HRS cells (**Table I**)  Pathogenetic Relevance of NF-κB Target Genes for HD and Other Neoplastic MalignanciesIL-6GM-CSFCX3CL1ICAM-1CD83MDCCD86Lymphotoxin-αTNF-αIL-13IL-15RαCD40STAT5aGLUT5IEX-1Bcl-xLA1/Bfl-1c-IAP2TRAF1TPMTCCR7TFPI-2CD44ABINLSP-1NF-κB2/p100
Genes (15): TFPI2, SLC2A5, CX3CL1, IL6, TRAF1, CD86, CCR7, CD44, IER3, IL13, TPMT, BIRC3, ICAM1, CD40, CD83
